Paper: PMC11168162
Source: Rummagene, which extracts columns of genes from supplementary tables. Genes are given as human symbols even where the study used another organism, and not in the table's order.

Column: jitc-2024-009039.nxml-Table_3-Term
Genes (12): ACSL4, ADI1, APOL1, CYBA, EPAS1, GNL3, HSPD1, RPL13A, RPL5, RPS4Y1, SACK1A, SLC25A6
